Gene lists read by software from the paper's tables and supplementary files (Rummagene). Names were converted to human gene symbols, whatever the organism studied; row order is not kept.

Genes (15): CES1 CH25H CYP27A1 CYP46A1 FASN GAPDH GGPS1 LDLR LIPE MTTP NPC2 NUS1 PNPLA2 SCD VLDLR
Column: v1.xml-Table_1-Gene

Paper: PMC5752432
